Source: Rummagene, which extracts columns of genes from supplementary tables. Genes are given as human symbols even where the study used another organism, and not in the table's order.

Genes (7): CCND1, XIAP, E2F1, MAPK1, RABEP1, STAT3, TAOK3
Column: 12885_2020_Article_7395.nxml--Gene
Caption: 5′-AACGCTTCACGAATTTGCGT-3′ were used. For qRT-PCR of potential target genes, primers are listed in Table **1**  Primers of potential target genesCCND1E2F1MAPK1STAT3R2b23bRAB5BRRABEP1TAOK3PPARRDRXIAP

Paper: PMC7531112
